Paper: PMC5000629
Gene lists read by software from the paper's tables and supplementary files (Rummagene). Names were converted to human gene symbols, whatever the organism studied; row order is not kept.

Column: ijms-17-01231.nxml--Primers
Caption: quantify relative gene expression levels. All primer sequences for molecular analyses are reported in **Table 1**  Oligonucleotide sequence5SOCT4SOX2NANOGNCAMIsl1Lhx3HB9
Genes (5): NCAM1, NANOG, SOX2, POU5F1, MNX1
